Source: Rummagene, which extracts columns of genes from supplementary tables. Genes are given as human symbols even where the study used another organism, and not in the table's order.

Genes (490): ABCA1 ABCG1 ABHD17A ABTB3 ACAP1 ACIN1 ADK AGO2 AHR AKAP9 AMBRA1 AMD1 ANKH ANKRD12 ANXA1 ANXA5 APOL6 APPL2 AQP3 ARGLU1 ARHGDIB ARHGEF7 ARID4A ARID5B ARPC5L ATF4 ATG2A ATM ATP2B1 ATP2B4 ATP5MC3 ATP5MG ATP5MJ ATP8A1 B2M BACH2 BAZ2A BCOR BDP1 BLTP1 BOD1L1 BPTF BRD4 BTBD9 BTF3 C12orf75 CAMK1D CBLB CBX4 CCDC186 CCL3 CCND2 CCNH CCNL2 CCNY CD3D CD3E CD3G CD48 CD58 CD6 CD82 CD8A CD96 CDC42 CDC42SE2 CDC5L CDK17 CDKN2D CDV3 CEBPB CENPN CEP95 CERK CHD2 CHD4 CHD8 CHKA CHST11 CITED2 CLASP1 CLEC2B CLTB CMC2 CMIP COG5 COMMD1 COMMD6 COP1 COX7B COX7C COXFA4 CPEB2 CREBRF CREM CRIP1 CROCC CRYBG1 CSRNP1 CTDP1 CTNNB1 CWC25 CXCR3 CYCS DDIT3 DDX24 DDX27 DGKD DHX38 DIP2A DNAJB1 DNAJC2 DNM2 DSTN DYNC1H1 ECPAS EEF1B2 EEF1G EEIG1 EHD4 EIF2S3 EIF3A EIF4G2 EIF5B ELL2 EP300 EPHA4 ERH ERN1 ESYT2 ETS1 EXOC4 FAM107B FAM133B FAM43A FGFR1 FLT3LG FMNL1 FNBP4 FOXN2 FOXO1 FUS GADD45A GADD45B GALM GATAD2B GBP5 GGNBP2 GMDS GNB1 GNPTAB GOLGA4 GOLGB1 GPR132 GRAMD1B GRK5 GYPC GZMA GZMH GZMM H1-4 H2AX H2AZ2 H3-3A H3-3B H4C3 HEXIM1 HIF1A HINT1 HIPK1 HLA-A HMGB2 HNRNPA2B1 HNRNPA3 HNRNPK HNRNPL HP1BP3 IER3 IFIT2 IFITM1 IFITM2 IFNG IK IKZF1 IL21R IL7R ILF2 ILF3 IQGAP1 ISG20 ITGA4 JMJD6 JUN KAT6B KDM3A KDM6A KDM7A KIF20B KLHDC4 KLRB1 KMT2A KMT2E KTN1 LDHA LEPROTL1 LMBR1 LRCH1 LRIG1 LSM14B LTB LYZ MACO1 MAFF MAGOH MAP2K4 MAPK8 MAPK8IP3 MARCHF3 MARCHF6 MBNL1 MBP MBTPS1 MCL1 MCUB MDM4 METRNL MICU2 MLLT6 MRPL10 MRPL54 MRTFA MT-ATP6 MT-ATP8 MT-CO2 MT-CO3 MT-ND3 MT-ND4L MT-ND5 MT2A MTHFD1L MXD4 MZT2A MZT2B N4BP3 NABP1 NBDY NBL1 NCF1 NCS1 NDUFC2 NECAP1 NEU1 NFKB1 NME2 NMRK1 NOCT NOL7 NPIPB5 NSA2 NUFIP2 NUS1 NXT1 OASL OSBPL8 OTULIN OTULINL OXNAD1 P2RY8 PABPC4 PAFAH1B1 PAXBP1 PAXX PBX4 PCBP2 PCED1B PCF11 PCSK7 PDE3B PDE4B PDE8A PEBP1 PER2 PGK1 PHF3 PHIP PIK3R1 PLEK PLEKHA2 PLEKHF1 PLP2 PNISR POLR2J POMP PPP1R10 PPP1R15A PRDX5 PREP PRKAA1 PRKCA PRKCE PRKCI PRKD3 PRMT2 PRP4K PSMD13 PTGER4 PTGES3 PTK2B RAB18 RAB22A RAB2A RABGEF1 RALGAPA1 RANBP1 RANGAP1 RAP1A RASA3 RASSF3 RB1CC1 RBM25 RCOR1 RELB RELL1 RHOF RIC8A RIF1 RIOK3 RNF111 RNF125 ROCK1 RPL10 RPL13 RPL14 RPL15 RPL18 RPL18A RPL22 RPL24 RPL29 RPL32 RPL36AL RPL41 RPL7 RPL7A RPL9 RPLP2 RPS10 RPS13 RPS16 RPS2 RPS23 RPS28 RPS3 RPS3A RPS7 RPS8 RPSA RSRC2 RTF1 RUNX1 S100A6 S100A9 S1PR1 SAFB2 SAR1A SARAF SAT1 SDCBP SELENOM SELENOS SEPTIN6 SERP1 SERPINB9 SET SF3B1 SF3B2 SH3BGRL3 SH3D19 SIK3 SIMC1 SKI SKIL SLC16A3 SLC25A26 SLC35D1 SLC35E1 SLC38A1 SLC38A2 SLC7A1 SLIRP SMAD7 SMDT1 SMG1 SMURF1 SMURF2 SMYD3 SND1 SNRNP200 SNRPD2 SNX9 SON SP140 SPAG9 SPOCK2 SPTAN1 SPTBN1 SREK1 SRP14 SRRM2 SRSF10 SRSF11 SS18 ST3GAL5 STAG1 STK24 STK4 SUB1 SUPT5H SUPV3L1 SYF2 SYNE1 TAMALIN TBC1D5 TBCD TC2N TCF25 TEX14 TFDP1 TG TIPARP TM9SF3 TMEM120B TMEM123 TMEM259 TMEM50A TMSB10 TNF TNFRSF25 TNRC6C TOMM5 TOR1A TPR TRA2B TRAF3 TRAPPC10 TRIM28 TRMT10C TRMT112 TSPYL2 TTC7A TUBA4A TUBB4B TUT4 TXLNG UAP1 UBE2L3 UBE2S UQCRB UQCRH USP3 USP42 USP9X VAMP2 VDAC1 VIM WBP11 WDR74 WWOX XCL2 YAF2 YIPF5 YTHDC1 ZAP70 ZBTB10 ZC3H18 ZDHHC7 ZEB1 ZEB2 ZFAND3 ZFAND5 ZFAND6 ZFP91 ZFPM1 ZFYVE28 ZHX2 ZNF207 ZNF326 ZNF431 ZNF644 ZNF655
Column: jci-134-177492-s267.xlsx-scRNAseq_CD8-DEGs_between_Responders_and_Non_responders_in_the_teplizumab_group_avg_log2FC_0_2_and_p_value_adjusted_0_05_1

Genes (857): ABCC1 ABHD17A ABHD5 ABLIM1 ACTB ADAM10 ADK ADSS2 AGK AGTPBP1 AKAP13 AKAP9 AKIRIN2 AKT3 AMBRA1 ANAPC11 ANK3 ANKIB1 ANKRD13C ANKRD17 ANKRD28 ANKRD36C ANXA1 AP3M2 APBA2 APOL6 APPBP2 APPL2 APRT AQR ARB2A ARF1 ARFGEF1 ARGLU1 ARHGAP15 ARHGAP4 ARHGAP9 ARHGDIA ARHGEF3 ARHGEF7 ARID2 ARID5A ARIH1 ARL14EP ARPC1B ARPC2 ASAH1 ASB3 ASCC3 ASTE1 ATAD2B ATF6 ATG2A ATM ATP11B ATP6V0B ATP6V0C ATP6V0E1 ATP9B ATR ATXN2L ATXN7 AUP1 AVL9 B3GLCT B3GNT2 B4GALT1 B9D2 BACH2 BAG5 BAX BAZ1A BBIP1 BBLN BCL2 BCL3 BCL7B BIRC6 BLOC1S6 BLTP1 BOD1L1 BRMS1 BRWD1 BSDC1 BUB3 BUD31 BZW1 C12orf75 C1D C2CD5 C5orf24 CAB39 CALM1 CALM2 CALM3 CAMK4 CAND1 CAPN7 CAPZA1 CAPZB CASK CASZ1 CBFA2T2 CBLB CBX4 CCDC174 CCDC186 CCDC66 CCDC91 CCL5 CCM2 CCND3 CCNH CCNK CD247 CD37 CD3E CD3G CD4 CD81 CD8A CDC14A CDC37 CDC40 CDC42 CDC42SE1 CDC42SE2 CDK11A CDK12 CDK17 CDK6 CDKAL1 CDV3 CENATAC CEP68 CERK CERS5 CFL2 CHCHD10 CHD4 CHFR CHKA CHRAC1 CHST11 CLASP1 CLASP2 CLDND1 CLEC2B CLIP4 CMC1 CMC2 CMTM3 CMTM7 CNBD2 CNBP CNOT6L CNPPD1 COA1 COG5 COMMD6 COPS2 COQ10B CREBBP CRLF3 CRTC3 CRY1 CRYBG1 CRYZL1 CSGALNACT1 CSNK1G3 CUL1 CUX1 CWF19L1 CXorf38 CYBA CYLD CYP51A1 CYRIB CYTH4 DAP DBI DCP2 DDX17 DDX42 DDX5 DDX50 DEDD2 DENND4C DENND6A DERL1 DGCR2 DGKZ DHX8 DIP2A DIP2B DIPK1A DNAJB11 DNAJC2 DNAJC21 DNAJC3 DNHD1 DNM2 DNPEP DOCK8 DOK2 DOP1A DPYD DR1 DSTN DTNBP1 DUSP10 DUSP16 DUSP4 DUT DYM DYRK1A EBP EEF2 EEFSEC EEIG1 EFHD2 EIF1 EIF1B EIF3F EIF4G1 EIF4H ELOB EMD ENY2 EPC1 EPHA4 ERC1 ERGIC3 ESCO1 ESYT2 ETF1 ETV6 EWSR1 EXOC1 EXOC4 EXOC6B EXOSC7 FAAH2 FABP5 FAF1 FAM107B FAM117B FAM120B FAM169A FAM76A FAR1 FBXL17 FBXL20 FBXO11 FBXO28 FBXO34 FBXO38 FCHSD2 FEM1B FHIP2A FKBP5 FOXK2 FOXN3 FOXO1 FOXP1 FTO G3BP2 GATA3 GATAD2B GBP5 GGA2 GGNBP2 GIGYF2 GIT2 GLCCI1 GLTP GLYR1 GMCL1 GNAI2 GNAS GPR132 GTF2B GUK1 GZMM H1-2 H1-3 H2AZ2 HABP4 HADHB HAUS3 HCST HERC1 HERC3 HERC4 HIP1R HIVEP1 HLA-B HLA-C HLA-DPB1 HLA-F HMGB2 HMGCS1 HMGN1 HMGN2 HMGXB4 HNRNPA0 HNRNPA2B1 HOOK2 HP1BP3 HPCAL1 HSPA9 ICA1L IDH3G IDI1 IFNGR2 IFT20 IGF1R IKZF1 IL10RA IL23A IL4R IL7R IMMP2L ING3 INPP5A INPP5D IP6K1 IQGAP1 IRF2BPL IRF9 ISG20L2 ITCH ITFG1 ITGA4 ITPKB ITPR2 JAK3 KANSL1 KANSL2 KAT6A KAT6B KDM3A KDM3B KDM7A KHDRBS1 KIF20B KIF2A KLF12 KLF3 KLHL18 KLHL20 KLHL5 KLHL6 KMT2A KMT2B KPNA5 LAMTOR5 LAPTM4A LCP1 LDLRAD4 LEF1 LEPROTL1 LMBR1 LMBR1L LPIN2 LRBA LRCH3 LRRC58 LRRC59 LRRC75A LRRC8B LRRC8C LRRC8D LSM6 LTV1 LUC7L2 MACF1 MACROH2A1 MAML2 MAN1C1 MAP1LC3B MAP2K4 MAP3K1 MAP3K8 MAPK14 MAPK8 MAPRE1 MAZ MBD4 MBTD1 MCM9 MCUB MDM4 MED14 MED6 MED9 MFSD6 MGAT4A MGAT5 MIA3 MICOS13 MIEN1 MIER1 MIS18BP1 MKLN1 MLLT10 MLLT3 MMS19 MNAT1 MOB1A MON2 MORF4L1 MORN3 MPC2 MPP7 MRPL10 MRPL3 MRPL54 MT-CO2 MT-ND5 MT2A MTDH MTERF4 MTMR1 MTRFR MVD MXD1 MYL12B MYL6 MYO1G MZT1 N4BP2 NAA10 NAP1L4 NARS1 NBAS NCBP3 NCK2 NCOA1 NCOA2 NDFIP1 NDUFA1 NDUFA11 NDUFA3 NDUFB2 NECAP1 NEK7 NELFCD NFATC2 NFATC2IP NFATC3 NFKBIZ NKG7 NOM1 NPAT NR2C2 NR3C2 NRBF2 NRBP1 NRF1 NSMCE2 NT5C2 NUCKS1 NUP98 OAZ1 OPA1 ORMDL1 OSBPL8 OSER1 OTUB1 P2RY8 P4HB PACS1 PAK2 PAN3 PAPOLA PARL PARN PARP14 PARP4 PASK PATJ PAXX PBX4 PCED1B PCNX1 PCSK7 PDCD5 PDE3B PDRG1 PDZD8 PELI2 PEX14 PFDN2 PFKFB3 PGRMC2 PHC3 PHF1 PHF20 PHF3 PHIP PHKB PHLDB3 PIAS1 PIBF1 PIK3CD PIK3IP1 PIK3R1 PIK3R5 PIP5K1A PITPNC1 PKN1 PLCL1 PLCL2 PLEKHJ1 PLEKHO1 PNISR PNPLA2 PNPLA8 PNRC2 POLR1F POLR2A POLR2J3 POLR2L POU2F1 PPA2 PPARD PPDPF PPIB PPM1G PPP1CC PPP1R2 PPP3CB PPP3R1 PPP6R3 PPWD1 PRDX2 PRDX5 PRKAR1A PRKCA PRKCH PRKCI PRKCQ PRKX PRMT9 PRR7 PSMB4 PSMD5 PSME1 PSME2 PTAR1 PTBP2 PTK2 PTPRJ PUM2 R3HCC1L RAB10 RAB11FIP2 RAB12 RAB33A RAB3GAP1 RAB5IF RAB7A RABEP1 RABGAP1 RALA RALGAPA2 RAP1A RAP2C RARS1 RASA2 RASGRP1 RASSF3 RB1 RBBP7 RBL1 RBL2 RBM17 RBM22 RBM25 RBM3 RBM33 RBM34 RBM8A RBMS1 RCE1 RELB RETREG1 RFC1 RFFL RFX7 RGS10 RGS2 RHEB RHOA RHOH RIC1 RIOK3 RIPK1 RNF11 RNF111 RNF125 RNF130 RNF169 RNF19A RNF220 RNF34 RNF38 RNF7 RNGTT RNMT RNPEPL1 RPL36AL RPS6KA3 RPS6KB2 RPTOR RSBN1L RSRC1 RTF1 RTN3 RTTN RWDD1 RYBP S100A6 S100A9 S1PR1 SAMHD1 SAP30BP SAR1A SARAF SBNO2 SCAF8 SCAND1 SCAPER SCMH1 SCML1 SDE2 SEC22A SEC24B SELENOT SENP6 SEPTIN7 SERINC3 SERPINB9 SET SF3B1 SFMBT1 SFMBT2 SFT2D2 SFXN1 SGK1 SH2D1A SH3BGRL3 SH3D19 SIDT1 SIGIRR SIPA1L1 SKAP1 SKI SLC16A1 SLC20A2 SLC23A2 SLC25A12 SLC25A39 SLC25A45 SLC30A9 SLC39A10 SLC3A2 SLC5A6 SLC9A8 SLIRP SLTM SMAD4 SMAP2 SMARCA5 SMARCC1 SMC3 SMURF1 SMURF2 SMYD3 SNED1 SNRPB SNX9 SOD2 SOS1 SOS2 SPAG9 SPPL3 SPTAN1 SPTBN1 SREBF2 SREK1 SREK1IP1 SRGN SRM SRPK2 SRRM1 SRRM2 SRRT SRSF3 SRSF5 SSB SSH2 SSR4 ST3GAL5 STAG1 STARD7 STIM1 STK38 STXBP5 SUCLA2 SUCLG2 SUCO SUMO1 SURF2 SURF4 SYNE1 SYNRG SZRD1 TAB2 TAF10 TAF4B TAP1 TAPBP TAX1BP1 TBC1D15 TBCB TBL1X TBL1XR1 TC2N TCF12 TCP11L2 TERF2IP TESPA1 TET3 TEX14 TFAM TGFBR2 THADA THAP12 THUMPD1 TLK1 TMEM123 TMEM131 TMEM131L TMEM160 TMEM170A TMEM183A TMEM259 TMOD3 TMSB10 TMX4 TNFAIP8 TNKS TNRC6A TNRC6B TNRC6C TOPORS TOR1AIP1 TOX4 TPM3 TPR TRA2A TRA2B TRAF3 TRAF3IP3 TRAF4 TRAPPC11 TRAPPC13 TRAPPC4 TRAPPC6A TRAPPC9 TRIM59 TRIP12 TRPC4AP TRRAP TSHZ2 TSPYL2 TTC14 TTC17 TTC33 TTF2 TYW1 UBAC1 UBAC2 UBB UBE2A UBE2B UBE2D2 UBE2E1 UBE2E2 UBE2G2 UBE2R2 UBR1 UBR2 UBR5 UBXN2A UFC1 ULK1 UMAD1 UPP1 UQCR11 USP24 USP25 USP34 USP42 VAMP2 VAPA VAPB VCPIP1 VEGFB VEZF1 VIM VMA22 VPS13B VPS13D VWA8 WASHC5 WBP11 WDPCP WIPF1 WWOX WWP2 XBP1 XPO4 XPO6 XRCC5 XRN1 YAF2 YTHDC1 YWHAB ZBTB20 ZBTB43 ZC3H6 ZC3H8 ZCCHC17 ZCCHC7 ZDHHC17 ZDHHC20 ZEB1 ZEB2 ZER1 ZFAND2A ZFAND3 ZFC3H1 ZNF101 ZNF148 ZNF267 ZNF611 ZNF638 ZNF644 ZNF655 ZNHIT1 ZNRF2 ZPR1 ZSWIM6 ZYX
Column: jci-134-177492-s267.xlsx-scRNAseq_CD4-DEGs_between_Responders_and_Non_responders_in_the_teplizumab_group_avg_log2FC_0_2_and_p_value_adjusted_0_05

Genes (981): A1BG ABCA1 ABCA5 ABCC1 ABCF1 ABCG1 ABLIM1 ABTB3 ACBD6 ACIN1 ACTB ADK ADRM1 AGTPBP1 AHI1 AHNAK AHR AIF1 AKAP13 AKAP17A AKAP7 AKAP9 ALG13 ALKBH5 AMBRA1 AMD1 ANAPC16 ANK3 ANKRD13C ANKRD17 ANKRD28 ANKRD44 ANKUB1 APH1A APPL2 ARB2A ARF1 ARF6 ARFGEF1 ARFGEF2 ARGLU1 ARHGAP15 ARHGAP26 ARHGDIA ARID1B ARID2 ARID4A ARID5A ARIH1 ARL15 ARL4A ARL4C ARPC2 ASB3 ASCC2 ATAD1 ATAD2 ATAD2B ATE1 ATF4 ATF6 ATG2A ATG3 ATM ATP11B ATP1B3 ATP6V0B ATP8A1 ATP9B AVL9 BABAM2 BACH2 BATF BAZ1A BCAS3 BCL2 BCLAF1 BDP1 BHLHE40 BIRC2 BIRC6 BOD1L1 BRAF BRD2 BRWD1 BTAF1 BTBD9 BTG2 BTG3 BUD31 C1orf56 C9orf78 CALM1 CALM2 CALR CAMK1D CAMK4 CAPN7 CAST CBLB CBX4 CCDC91 CCL5 CCM2 CCND3 CCNH CCNI CCNY CCR7 CCZ1 CD2 CD247 CD4 CD44 CD55 CD6 CD69 CD7 CD74 CD8A CD8B CD96 CD99 CDC40 CDC42SE2 CDC5L CDK11A CDK12 CDKAL1 CDKN2AIP CDV3 CELF1 CELF2 CEP68 CERS6 CFAP20 CFL1 CHIC2 CHMP1B CHMP4A CHST11 CIB1 CITED2 CLASP1 CLASP2 CLDND1 CLIP4 CLK1 CLPP CMSS1 CMTM3 CMTM7 CNBD2 CNOT6L COA1 COG5 COMMD10 COP1 COPE CORO1A COTL1 CPSF6 CREB1 CRIP1 CRTC3 CRY1 CRYBG1 CSGALNACT1 CSKMT CSRNP1 CTDP1 CTSW CUL1 CUL3 CWC25 CWF19L1 CXCL8 CXCR4 CXorf38 CYCS CYRIB CYSTM1 CYTH1 DBF4 DDIT3 DDX24 DDX3Y DEDD2 DENND4A DENND4C DGCR2 DIP2A DIP2B DIPK1A DIS3L2 DNAJA1 DNAJB1 DNAJB11 DNAJC15 DNHD1 DOCK10 DOCK2 DOCK8 DOCK9 DOK2 DOP1A DPYD DR1 DTNBP1 DUSP1 DUSP10 DUSP2 DUSP4 DUSP8 DYM DYNC1H1 DYNLL1 DYNLT1 DYRK1A ECD EEFSEC EFR3A EIF1 EIF1AX EIF1AY EIF1B EIF2AK3 EIF2S3 EIF3A EIF3F EIF3M EIF4A1 EIF4A2 EIF4G2 EIF5A ELK3 ELL2 ELMO1 ELOB EMP3 EPS15 ERCC1 ERVK3-1 ESCO1 ESYT2 ETF1 ETV6 EVL EXOC4 EXOC6B EXOG EZR FAAH2 FABP5 FAF1 FAM117B FAM120B FAM168B FAM169A FAM177A1 FAM222B FAM53C FAR1 FBRS FBXL17 FBXO11 FBXO34 FBXO38 FCHSD2 FCMR FGFR1OP2 FHIT FILIP1L FKBP5 FKBP8 FLNA FLNB FMNL1 FOS FOSB FOSL2 FOXN3 FOXO1 FOXP1 FRS2 FTH1 FTO FURIN FUS FYN GABARAPL1 GADD45A GADD45B GADD45G GALNT11 GAPDH GARRE1 GATA3 GATAD2B GGA2 GGNBP2 GIMAP7 GLTP GLYR1 GNAS GNB1 GNG2 GOLGA4 GOLGB1 GPATCH8 GPR132 GPRIN3 GRAP2 GRK5 GUK1 GYPC H2AC15 H2AX H2AZ1 H3-3B H3C4 H4C5 HABP4 HELB HERC1 HERC3 HERC4 HERPUD1 HEXIM1 HIVEP1 HLA-C HLA-DPB1 HMGB2 HMGN1 HMGN2 HNRNPA1 HNRNPA2B1 HNRNPF HNRNPH1 HNRNPU HNRNPUL1 HOOK2 HP1BP3 HSP90AB1 HSP90B1 HSPA5 HSPA8 HSPA9 ICA1L ICOS ID2 IDS IER2 IER5 IFI16 IFITM1 IFITM2 IFNAR1 IFNGR2 IFRD1 IGF1R IKZF1 IKZF3 IL10RA IL23A IL6ST IL7R ILF2 ILF3 IMMP2L INPP4A INPP4B IQCB1 IRF1 IRF2BP2 ISCA1 ITCH ITFG1 ITGA4 ITGB1 ITK ITPKB ITPR2 JAK3 JMJD1C JUN JUNB JUND KANSL1 KAT6A KDM2A KDM3B KDM4C KDM5D KDM6A KDM7A KHDRBS1 KIF5B KLF10 KLF12 KLF2 KLF3 KLF6 KLHL20 KLHL5 KLHL6 KMT2A KMT2B KMT2C KPNA1 KPNA2 KRAS LARS2 LDHA LEF1 LEPROTL1 LGALS1 LINS1 LMBR1 LMNA LONP2 LRBA LRRC8B LRRC8C LRRFIP1 LSM6 LUC7L2 LY6E LYAR MAF1 MALT1 MAML2 MAN2A1 MANBA MAP2K4 MAP3K12 MAP7D1 MAPKAPK2 MARCHF3 MARCHF6 MARCHF7 MARCHF8 MARCKSL1 MAZ MBD5 MBP MBTD1 MCL1 MCM9 MED13L MED14 MEF2A METAP2 METTL16 METTL9 MEX3C MFSD6 MGAT4A MICU2 MIS18BP1 MKLN1 MLF2 MLLT3 MON2 MORC3 MORN3 MPRIP MRPL1 MRPL3 MRPS18C MRPS27 MRPS28 MT-CO2 MT-ND4L MT-ND5 MT2A MTMR6 MTR MTREX MVD MYADM MYLIP NAMPT NAP1L4 NBDY NCK2 NCOA2 NCOA3 NCOA5 NCOA7 NCOR2 NDUFAF6 NDUFB11 NDUFC1 NDUFS5 NDUFV2 NECAP1 NELL2 NEU1 NFKB1 NFKBIA NKG7 NKTR NOP56 NOSIP NR3C2 NR4A2 NR4A3 NRBP1 NRF1 NSA2 NSMAF NSMCE2 NSMCE3 NT5C2 NUCLEOLIN NUP153 NUP88 NUP98 NXF1 ODC1 ODF2L OGA OPA1 OSBPL8 OSBPL9 PABPC4 PAG1 PAK2 PAN3 PARG PARL PARP4 PASK PATJ PAXBP1 PBX4 PCBP2 PCED1B PCGF5 PCMTD1 PCNX1 PCSK7 PDCD4 PDCL PDE3B PDE7A PDK1 PELI2 PEX14 PFN1 PGK1 PHACTR2 PHC3 PHF1 PI4KA PIAS1 PICALM PIK3CA PIK3CD PIK3R1 PIK3R5 PIM1 PIM3 PITPNC1 PKIA PLCG2 PLCL1 PLCL2 PLPP1 PMAIP1 PNISR PNN PNRC1 POLR3E PPA1 PPA2 PPIA PPIB PPM1B PPM1G PPP1R10 PPP1R14B PPP1R15A PPP1R15B PPP3R1 PPP4R3A PPP6R1 PPP6R3 PRKACB PRKCA PRKCB PRKCH PRKCQ PRKDC PRKX PRMT2 PRP4K PRPF3 PRPF38B PRPF40A PRR7 PRRC2B PRRC2C PSMD8 PTBP2 PTGER4 PTK2 PTP4A2 PTPN7 PTPRJ PUM2 R3HCC1L RAB11A RAB14 RAB1A RAB30 RAB33A RAB3GAP1 RAB5IF RAB7A RABEP1 RABGAP1L RAD51B RALA RALGAPA2 RANBP9 RAP1A RAP1B RAPGEF6 RASA1 RASA2 RASA3 RASGRP1 RASSF3 RB1 RB1CC1 RBBP6 RBL2 RBM25 RBM3 RBM39 RBM8A RBMS1 REL RELB RELCH RERE REST RETREG1 RFFL RFTN1 RFX7 RGCC RGS1 RGS2 RIC1 RICTOR RIPK1 RIPOR2 RNASET2 RNF111 RNF125 RNF149 RNF166 RNF19A RNF213 RNF34 RNF38 RNGTT RPA3 RPAIN RPL13A RPL27A RPL31 RPL36 RPL7 RPP38 RPRD1A RPS17 RPS19BP1 RPS4X RPS4Y1 RPS6KA3 RPTOR RRAS2 RSRC1 RSRC2 RSRP1 RTF1 RTTN RUNX1 RUNX3 RYBP RYK S100A4 S100A6 S1PR1 SAMHD1 SAP30L SAR1A SARAF SAT1 SAT2 SBDS SBNO2 SCAF8 SCAND1 SCAPER SCLT1 SCML1 SCYL2 SDF2 SDR42E2 SEC24B SECISBP2 SELENOT SENP5 SEPTIN6 SEPTIN7 SERINC5 SERPINB9 SERTAD1 SESN3 SET SETD7 SF3B1 SF3B2 SFMBT1 SFMBT2 SFPQ SFXN1 SH2D1A SH3BGRL3 SH3D19 SHLD2 SIDT1 SIPA1L1 SIRT7 SKAP1 SKI SKIC3 SKP1 SLC12A6 SLC20A2 SLC23A2 SLC25A16 SLC25A26 SLC25A36 SLC2A3 SLC30A9 SLC38A2 SLC7A5 SLC9A8 SLIRP SMAD7 SMAP2 SMARCC1 SMARCD1 SMC1A SMC3 SMC4 SMCHD1 SMDT1 SMURF1 SMYD3 SND1 SNRPD2 SNX1 SNX9 SOCS3 SOD2 SORL1 SOS1 SOS2 SPOCK2 SPPL2A SPPL3 SPSB3 SPTAN1 SPTY2D1 SQSTM1 SREBF2 SREK1 SRPK2 SRRM1 SRRM2 SRSF11 SRSF3 SRSF5 SRSF6 SRSF7 SS18 SSBP2 SSBP4 SSH2 SSNA1 STAG1 STAT3 STAT4 STAT5A STING1 STK38 STT3B STXBP5 SUCLG2 SUMF1 SUPT3H SURF2 SVBP SVIP SYNE2 SYS1 SYTL2 TAB2 TAF15 TAF4B TAGAP TASOR2 TBC1D15 TBC1D5 TBCC TBL1X TC2N TCF12 TCF20 TCF25 TCP11L2 TENT2 TENT5C TESPA1 TEX14 TFDP2 TGFBR2 TGIF2 THADA TIPARP TIPRL TLE5 TLK1 TM9SF2 TM9SF3 TMCC1 TMED2 TMED4 TMEM123 TMEM131L TMEM156 TMEM161B TMEM170A TMEM181 TMEM238 TMEM243 TMEM258 TMEM263 TMEM267 TMEM41B TMEM9B TMOD3 TNFAIP3 TNFAIP8 TNKS TNRC6A TNRC6B TNRC6C TOB1 TOPORS TOR1AIP2 TPI1 TPM3 TPR TRA2B TRAF3 TRAPPC13 TRAPPC9 TRIM28 TRMT10C TRMT112 TRPM7 TRRAP TSC22D3 TSHZ2 TSPAN14 TSPYL2 TSPYL4 TTC17 TTC33 TTC7A TTN TUBA1A TUBA1B TUBA4A TUBB4B TUFM TXK TXLNG TXNIP TYW1 UBA6 UBAC2 UBALD2 UBB UBC UBE2A UBE2B UBE2E1 UBE2E2 UBE2H UBE2M UBE2Q1 UBE2S UBR1 UBR4 UBR5 UGCG UMPS UPP1 UQCRQ URI1 USP10 USP3 USP47 USP9X USP9Y UTRN UTY VAMP2 VDAC1 VPS13B VPS13D VPS37B WDPCP WDR20 WDR74 WHAMM WWOX WWP2 XPO4 XPO6 XPO7 XRN1 YAF2 YBX1 YES1 YPEL3 YPEL5 YWHAB YWHAQ YY1 ZBTB1 ZBTB10 ZBTB20 ZBTB4 ZBTB7A ZC3H12A ZC3H15 ZCCHC7 ZDHHC17 ZDHHC20 ZEB1 ZEB2 ZER1 ZFAND3 ZFAND5 ZFP36 ZFP36L1 ZFP36L2 ZFP91 ZFX ZFY ZHX2 ZNF101 ZNF14 ZNF148 ZNF281 ZNF33A ZNF506 ZNF682 ZNF708 ZNRF2 ZRSR2
Column: jci-134-177492-s267.xlsx-scRNAseq_CD4-DEGs_between_Responders_and_Non_responders_in_the_teplizumab_group_avg_log2FC_0_2_and_p_value_adjusted_0_05_1

Genes (269): ABCB6 ABCC1 ACADM ACTN3 ADAM33 ADAMTS7 ADORA3 AFAP1 AHRR AKR1E2 ALPP AR ARHGAP11B ARHGAP23 ARHGAP6 ARHGEF12 BIRC7 BIVM BLM BTF3L4 BTN2A2 CALD1 CBLB CBY3 CCDC102A CCDC200 CCL4 CCND2 CCSER2 CD180 CD7 CD8A CDHR5 CDK13 CDS1 CEMIP2 CENPK CEP192 CHST12 CHST8 CIROZ CLASP1 CLHC1 CNDP1 COA7 COL24A1 CRTAM CSKMT CXCL5 CYP1B1 CYP27A1 CYP4V2 DAPK2 DBP DCAF4L1 DDAH2 DDIT4L DIS3L DNAJC15 DNAJC22 DOP1A DRAXIN DSC2 EFNA1 EGR1 EMP3 EMSY ENPP2 EOMES EPHB3 F2R F2RL3 F3 FAM110B FAM114A1 FBXW9 FGF8 FGFR1 FRAT1 FSTL1 FSTL3 FYN FZD3 GBP4 GBP5 GCAT GCSAML GFPT2 GLUL GNAL GUCY2D HEATR9 HENMT1 HIVEP3 HOXB4 IFIT2 IFNG IFNLR1 IL10 IL17RC IL24 INPP5D INTS9 ISG20 ITGAD JADE3 KANK2 KCNH3 KCNJ11 KCNN4 KIAA0753 KIT KLHDC8B KLHL42 KPNA1 LAX1 LIN52 LNPK LPIN3 LRFN4 LRRC56 LRRC61 LTF LY6K LY96 LYZ MAFA MAP1S MAP6D1 MAPK7 MBOAT2 MCOLN1 MCOLN2 MET METTL25B MFAP4 MIS12 MNAT1 MRPL17 MTOR MUC16 MYB MYBL1 MYO15B NAAA NCDN NCK2 NCR1 NECTIN1 NECTIN3 NEK7 NEURL1B NF1 NFATC2 NICOL1 NIPSNAP3A NKAIN1 NLGN4Y NME1 NME2 NPIPB9 NR1D1 NRSN2 NSD3 NTNG1 OLIG1 OSBP2 OSM OSTM1 OTUD7B P2RY2 PARP11 PARP14 PARP8 PDZD2 PDZK1IP1 PGS1 PIWIL2 PLCD3 PLCXD2 PLLP PMAIP1 PNMA5 POFUT4 POU2F1 PPM1J PRF1 PRSS23 PXK PXT1 PYHIN1 RAB27B RAP2B REEP1 REXO2 RFTN1 RGPD2 RGS9 RMDN2 ROBO3 RPS6KA3 RRAGD RSPRY1 S100A5 S1PR3 S1PR5 SAMD14 SCN4B SEC14L5 SEMA6B SERPINB2 SERPINF1 SFRP5 SH2D1A SH2D2A SHROOM1 SIK3 SIMC1 SLA2 SLAMF7 SLC25A53 SLC27A2 SLC35E4 SLC41A1 SLC7A3 SMAD6 SMAP2 SMIM5 SPAG1 SPATA18 SPATA6L SPTB SPTBN4 STEAP3 TBX6 TDRP TEKT2 TFCP2L1 TFRC THBS1 THRA TLR1 TMEM130 TMEM140 TNFSF10 TRIM71 TRMT61A TSPAN31 USP28 USP48 VCAM1 WDHD1 WWC1 XCL2 XK ZFP36L1 ZFP90 ZFTA ZHX2 ZNF148 ZNF257 ZNF608 ZNF620 ZNF704 ZNF71 ZNF787 ZNF837 ZNG1E ZSCAN29
Column: jci-134-177492-s268.xlsx-Sheet1-DEGs_between_Teplizumab_and_Placebo_avg_log2FC_0_2_and_p_value_0_05

Genes (562): ABCC6 ADA ADAD2 ADARB2 ADCY3 ADGRB1 ADISSP ADORA2B AGRN AHRR AHSP AIFM2 AKAP7 ALPK2 ALPL AMIGO2 AMPD3 ANGPTL4 ANKEF1 ANKLE2 ANKRD55 AOPEP AP1M1 AP1S2 APOL2 APOL3 AQP9 ARFGAP1 ARPIN ARRDC3 ASB2 ATG2A ATOX1 ATP10A ATP1A4 ATP9A AURKC BATF2 BEND5 BEST4 BEX1 BIK BRAT1 BRD3OS BRIP1 BUB1B C10orf143 C19orf12 C1orf162 CA1 CA6 CADM4 CAPN11 CAPN8 CARD10 CARHSP1 CASP1 CASQ1 CAV2 CBX8 CC2D2B CCDC12 CCDC120 CCDC157 CCDC22 CCL2 CCL20 CCL22 CCL4 CCL7 CCND1 CD160 CD22 CD33 CD48 CD5 CD6 CD7 CD80 CD8A CD93 CDC37 CDC7 CDCA7 CDH1 CDK11A CDT1 CEP170B CERS5 CFAP410 CFAP73 CHRNA6 CHST13 CKAP2L CKMT2 CLDND1 CLEC5A CLEC6A CLIP3 CMC1 COL1A1 COL7A1 CORO7 COX7A2L COXFA4L3 CPAMD8 CPXM1 CRABP2 CREM CRTAM CRYZ CTNNAL1 CTSL CXCL3 CXCR3 CYP27A1 CYP2C8 CYP4V2 CYSLTR1 CYTH1 CYYR1 DAPK2 DBF4B DCAF10 DCAF15 DDX60L DENND2C DHCR7 DHRS1 DLG4 DNAAF5 DNAI3 DNER DOT1L DPYSL3 DRC4 DTL DTX3 DUSP2 DUSP4 DYNLT1 E2F1 E2F7 ECE1 EDAR EDARADD EMD EMP2 ENTREP1 EOMES EPB42 EPHB3 EPS15 ESPL1 ETV7 EVC EVC2 EXPH5 F2R F3 FAAP20 FAM110A FAM177B FAM229A FAT1 FBN3 FCER1A FCGR2B FDX2 FFAR1 FGD4 FHIP2A FHL1 FLOT1 FLVCR1 FOLR3 FOXI1 FPGS FXYD7 FYN FZR1 GAK GAL GALM GALNT11 GBP5 GDF7 GDI1 GGA2 GGTA1 GLB1L GLMP GLRX GMPR2 GNLY GOLGA6L10 GOLGA8N GOLGA8R GOLGA8T GPHRB GPM6A GPR137 GPR15 GPR18 GRIN3B GSTO2 GTF2IRD1 GUK1 H2BC18 H2BC3 H2BC5 HACD4 HAUS4 HBB HBD HELB HELLS HERC6 HES1 HES4 HIP1 HMGA2 HNRNPLL HOXB2 HOXB7 HPGD HSD17B11 HSF1 HSPA2 HSPH1 HYAL3 HYAL4 HYKK ICA1 IER3 IFIT1B IFNLR1 IGFBP4 IKZF2 IL1RN IL2 IL21R IL2RA INSL4 INTS11 IPO4 IPPK IRF1 IRF9 ISG20 ISYNA1 ITGA10 ITGB8 ITPR3 ITPRIPL1 JAG2 KANK1 KCNE3 KCNE5 KCNH4 KCNJ15 KCNK5 KCNN4 KCP KCTD3 KDM6B KIF21A KIF23 KIF3B KIF7 KLHL14 KLHL8 KLRB1 KMT2B KMT5C KRI1 KRT72 KRT73 KRT74 L1CAM L3MBTL2 LAD1 LAG3 LAMP5 LAP3 LGALS2 LIF LPAR2 LRIG1 LRMDA LSM14B LTA4H LUZP1 LYAR LYZ MAFG MAMLD1 MAP1LC3A MATN1 MBNL2 MCF2L2 MCM5 MCOLN2 MED15 MEOX1 MFSD2A MGLL MIER2 MINPP1 MITF MMP14 MORN4 MOV10L1 MPP7 MRPL10 MRPL48 MRPL53 MSC MTFP1 MYCL MYL4 NAB1 NAPA NARF NBEAL2 NCAPH NDC80 NDRG4 NDUFA12 NECTIN3 NEO1 NFATC2 NID1 NIPA1 NOC2L NPTX1 NR1H3 NSDHL NSUN5 NT5DC2 NTRK2 NUGGC NUSAP1 OASL OLFML3 OPTN OR2W3 OSBPL7 OTUB2 P2RX4 P3H2 P3H4 PAK4 PAM PASK PBX4 PDCD1 PDGFB PDIA2 PDSS1 PELO PFKP PGAP1 PHEX PIAS4 PID1 PISD PKD1L1 PKN3 PLA2G4C PLAT PLD4 PLEKHH3 PLEKHN1 PLK2 PLK3 PML PNCK POFUT2 POGLUT1 POLD2 PPM1H PPP1R16A PPP1R16B PPP2R5C PPP4R4 PRELID3A PRG2 PROCR PRR36 PTDSS2 PUS1 RANGAP1 RAP1GAP RASAL3 RASD2 RASGRP4 RBM20 RBM43 RBP7 RCSD1 REC8 REPS2 RETSAT RGS1 RHBDL1 RNF169 RNF182 RNF19A RNF207 RNF31 ROGDI RRAD RSRC1 RTL6 RTL8A RTP4 RUNDC3A RUNX2 RUNX3 S100B SACK1D SAMD4B SBF1 SBK1 SCAMP2 SCAPER SCARF1 SEC14L2 SELENBP1 SEMA4C SERPINB9 SESN1 SGCB SGK2 SH2D2A SHC3 SIGLEC5 SIX4 SKI SKIC2 SLA2 SLAMF7 SLAMF8 SLAMF9 SLBP SLC1A2 SLC1A4 SLC1A5 SLC26A11 SLC27A2 SLC2A14 SLC2A6 SLC35A1 SLC35E2B SLC35G2 SLC43A3 SLC45A4 SLC4A10 SLC6A8 SLC7A1 SLC7A11 SLCO4A1 SLFN11 SMIM43 SMOX SMS SNCA SNX8 SOX4 SP6 SP8 SPRYD7 SPTBN4 SRA1 SRRM5 ST8SIA1 STAT4 STAT5A SYCP2L SYT11 TAF7L TAFA2 TARP TBC1D17 TBC1D2B TBX3 TCN2 TEPSIN TGFB1 TGM5 THNSL2 TIGIT TLCD2 TM4SF1 TM9SF1 TMEM14C TMEM158 TMEM170B TMEM231 TMEM259 TMEM63C TMEM67 TMEM88 TNFAIP3 TNFRSF10D TNFRSF13B TNFRSF18 TNFRSF9 TNFSF14 TNIP2 TNIP3 TNS4 TOMM40L TOP2A TPPP TPRA1 TRABD TRIM37 TRIM47 TSNARE1 TSPAN5 TTC21A TUBA4A TXN2 TXNDC15 UBE2E2 UCKL1 UCN2 ULBP3 UPK3A USP6NL VARS1 VCAM1 VPS28 VPS33B VPS37C WARS1 WASF1 WDR18 WDR90 WRAP73 WSB2 XIRP1 XKRX XXYLT1 ZBTB32 ZC3H12D ZC3H3 ZFHX2 ZFYVE27 ZGPAT ZNF277 ZNF335 ZNF518B ZNF595 ZNF684 ZNF844 ZP3 ZSCAN22 ZSWIM4 ZYG11B
Column: jci-134-177492-s268.xlsx-Sheet1-DEGs_between_Responders_and_Non_responders_in_the_teplizumab_group_avg_log2FC_0_2_and_p_value_0_05

Genes (170): ABCB4 ADAMTS2 ADCY10 ADGRD1 APOL6 ARFIP1 ASNSD1 ATP10D BCL11A BLK BLNK CACHD1 CARMIL1 CCDC144A CD22 CD24 CD79A CD79B CDC42EP1 CDT1 CELSR1 CHST13 CLCN4 CLEC10A CLEC12A CLEC17A CLEC4E CLMN COCH COL19A1 CORO2B CPAMD8 CSF1 CSF1R CX3CR1 CXCR5 DCLK2 DIPK1B DNAAF11 DYRK4 EAF2 ERCC6L F13A1 FAM153A FCER2 FCGR2B FCRL2 FCRLA FFAR1 FGD5 FGL2 FPR1 FPR2 GAL3ST2 GAPT GBP2 GCNT1 GFPT2 GLB1 GLB1L GLIPR1 GM2A GPAT2 GPR162 GPSM2 GTF2IRD2 HP HPSE HVCN1 IFI27 IFI44 IFI44L IFI6 IFIT2 IGFBP3 JUP KCNA6 KCNE3 KCNG1 KCNH8 KCNK5 KIF14 KLHL14 KMO LARGE1 LCN10 LRG1 LTA4H MAP3K7CL MCOLN2 MEF2C MICAL3 MKI67 MMP28 MNDA MS4A4A MSANTD1 NACA2 NFKBID NIBAN3 NID1 NLRP2 NPIPB4 NUDT4 NXPE3 OTUD3 P2RY14 PARD3 PCDH9 PDE9A PHF13 PKIG PLD5 PLEKHG3 PLEKHG5 PMEPA1 PNOC POU2AF1 PPP1R2C PTGDR QPCT RASGRP3 RNASE1 RNF17 ROBO3 RRM2 SCN3A SEMA4B SH3TC2 SHANK1 SIGLEC1 SIRPB2 SLC12A7 SLC22A1 SLC2A14 SLC37A2 SLC38A11 SLC9A7 SMIM14 SNX22 SOX5 SPATA18 SPESP1 SPIB SRD5A1 STAT4 STOX1 STX7 SYTL2 TCL1A TCL1B TENT5A TFCP2L1 TGFBI TMT1A TNFRSF13C TPD52 TPST1 TREML2 TREML4 TSPAN13 TSPAN31 TSPYL5 UPK3BL1 USP18 VPREB3 ZDHHC19 ZNF600 ZNF683 ZNF714
Column: jci-134-177492-s268.xlsx-Sheet1-DEGs_between_Teplizumab_and_Placebo_avg_log2FC_0_2_and_p_value_0_05_1

Genes (13): ABCB1 CASZ1 CBLB CCL4 CMC1 CXCL8 GNLY KLRD1 PMAIP1 PTK2 PTK2B S100A11 ZEB2
Column: jci-134-177492-s269.xlsx-CD8-CD8_1

Genes (680): ABCA1 ABCA5 ABCB1 ABCC1 ABCG1 ABL1 ABLIM1 ABTB3 ACAP1 ACBD6 ADIPOR1 ADK AGO2 AGO3 AGPAT3 AGPAT5 AGPS AGTPBP1 AHI1 AKT3 AMBRA1 ANAPC10 ANAPC16 ANK3 ANKH ANKIB1 ANKRD11 ANKRD17 ANKRD28 AOAH APBA2 APBB1 APC APPBP2 APPL2 AQP3 AQR ARB2A AREL1 ARFGEF1 ARFGEF2 ARHGAP15 ARHGAP26 ARHGEF7 ARID1B ARID2 ARIH1 ARL15 ARPC1B ASAP1 ASB3 ASMTL ATAD1 ATAD2B ATF2 ATF6 ATP11B ATP8A1 ATP9B ATXN1 AUTS2 AVL9 B3GLCT BACH2 BCAS3 BCL9L BICDL1 BICRAL BIN2 BIRC6 BPGM BRAF BTAF1 BTBD10 BTBD9 BTG2 BTRC CAMK1D CAMK4 CAPN2 CARD11 CBFA2T2 CBLB CCDC97 CCL5 CCNH CCNL1 CCNY CCR7 CCSER2 CD247 CD3G CD52 CD63 CD99 CDC42SE2 CDK17 CDKAL1 CDKN2D CDYL CELF2 CFL1 CHD7 CHKA CHST11 CITED2 CKLF CLASP1 CLASP2 CLEC2B CLIC1 CMIP CMSS1 CNOT6L COA1 COG5 COP1 CPSF6 CREB1 CREBBP CREM CRIP1 CRLF3 CROCC CRY1 CST7 CSTB CTDP1 CUL1 CUL3 CYBA CYSTM1 CYTH1 DDX50 DEAF1 DENND1B DENND4A DENND4C DICER1 DIPK1A DNAJC1 DNM2 DOCK9 DPYD DYM DYRK1A ECD ECE1 ECPAS EEIG1 EEIG2 EFR3A EHMT1 EIF2AK3 ELK3 ELL2 ELMO1 EPG5 EPHA4 ERC1 ERCC1 ESYT2 ETFDH ETV6 EXOC2 EXOC4 EXOC6B FAF1 FAM117B FAM13B FAM177A1 FAM222B FAR1 FBXL17 FBXL20 FBXO11 FBXO42 FBXW11 FGFBP2 FILIP1L FLNB FNDC3B FOXK2 FOXN3 FOXO1 FOXO3 FRS2 FTO FYN GAB2 GADD45B GALM GALNT1 GALNT11 GATAD2B GBF1 GBP5 GCH1 GCN1 GGA2 GLCCI1 GLG1 GLMN GMCL1 GMDS GNAQ GNB1 GNB5 GNG2 GOLPH3 GPATCH8 GPR132 GRAP2 GRK5 GSK3B GTF2F2 GZMA GZMB GZMH H1-2 H1-3 H1-4 HACD3 HCST HERC1 HEXIM1 HIP1R HIVEP2 HIVEP3 HLA-DPA1 HLA-F HNRNPA2B1 HOOK2 HOPX HPCAL1 HSP90B1 HSPD1 HTT ID2 IDH3G IER2 IER5 IFIH1 IFIT2 IFITM1 IFITM2 IFNG IL21R IL2RG IL32 IL4R IMMP2L INPP5D ISG15 ITCH ITFG1 ITGB1 ITGB2 ITPKB ITPR2 JMJD1C JUN KCMF1 KDM3B KDM6A KDM6B KDM7A KIF13B KLF12 KLHL20 KLHL5 KLRD1 KMT2C KPNA1 KPNA6 LCOR LCP1 LDLRAD4 LGALS1 LMBR1 LPXN LRBA LRCH3 LRIG1 LSP1 LUC7L2 LY6E MACO1 MAEA MAML1 MAN2A1 MAP2K4 MAP3K2 MAP3K8 MAPK1 MAPK8 MAPKAP1 MAPRE2 MARCHF3 MARCHF6 MCM9 MDFIC MED13L MED14 MED26 MED27 METRNL MGAT5 MICU2 MKLN1 MLLT3 MNAT1 MON2 MPP7 MPZL3 MRPL3 MRPS28 MRTFA MSI2 MT-ND4L MT-ND6 MT2A MTMR3 MYBL1 MYC MYL12A MYO5A MYO9B N4BP1 NAA15 NAA20 NABP1 NBAS NCOA1 NCOA2 NCOA5 NCR3 NDFIP1 NDUFA3 NDUFAF6 NEK1 NEK7 NELL2 NF1 NFAT5 NFATC2 NFKBIA NFKBIZ NIBAN1 NKG7 NOCT NOL10 NR2C2 NR3C1 NR3C2 NRF1 NSMCE2 NT5C2 NUCB1 NUP98 OASL OAZ1 OGDH OSBPL8 OSBPL9 OTULINL P2RY8 PAFAH1B1 PAN3 PANK2 PASK PBX4 PCED1B PCNX1 PDAP1 PDCD4 PDCD6IP PDE3B PDE4B PDE7A PDE8A PDS5A PELI2 PEX14 PEX2 PFKFB3 PFN1 PHLDB3 PI4KA PIAS1 PICALM PIK3C2A PIK3CA PIK3R5 PISD PITPNC1 PKM PKN2 PLCL1 PLCL2 PLEKHA2 PLEKHF2 PLK3 PMAIP1 POGZ POLR3GL POU2F1 PPM1A PPP1CA PPP1R15A PPP1R15B PPP1R16B PPP3CA PPP3R1 PPP6R3 PRDM1 PRDX2 PRKCA PRKCB PRKCE PRKCH PRKX PSMB9 PSMD5 PSME1 PSME2 PSME4 PSPC1 PTBP2 PTCH2 PTK2B PTPRJ PUM2 QTMAN R3HCC1L RAB10 RAB11A RAB22A RAB30 RAB33A RAB3GAP1 RAB7A RABEP1 RABGAP1 RABGAP1L RABGEF1 RALA RALGAPA1 RALGAPA2 RALGAPB RALGDS RANBP9 RANGAP1 RAP1A RAPGEF1 RAPGEF2 RARA RASA1 RASA3 RASGEF1B RASSF3 RB1 RC3H1 RCOR1 RELB RELCH RELL1 REPS1 RETREG1 REV3L RFFL RFTN1 RFX3 RFX7 RGCC RIC1 RICTOR RILPL2 RIPK1 RNF111 RNF213 RNF34 RNF38 RNGTT RPAP2 RPS6KA3 RPS6KA5 RRAS2 RRM1 RTTN RUNX1 RUNX2 RYBP S100A11 S100A4 SAMSN1 SAT1 SCAF8 SCAPER SCFD1 SCML1 SCML4 SDR42E2 SEC24B SELENOI SELENOW SENP2 SERINC5 SERPINB9 SETD2 SFMBT2 SFT2D1 SH3BGRL SH3D19 SH3KBP1 SIDT1 SIK3 SIPA1L1 SIRAL2 SKAP1 SKI SKIL SLA2 SLC12A2 SLC23A2 SLC25A26 SLC30A9 SLC35D1 SLC35E1 SLC38A1 SLC39A10 SLC4A7 SLC66A2 SLC7A5 SLC9A8 SLMAP SMAD7 SMARCC1 SMURF1 SMURF2 SMYD3 SND1 SNRK SNX13 SNX25 SNX29 SNX4 SNX9 SOCS3 SOS1 SPIDR SPIN1 SPPL3 SREBF2 SRPK2 SRSF4 SS18 SSBP2 SSH2 ST3GAL5 STAG1 STAT4 STAT5A STAU1 STIM1 STK24 STK39 STT3B STUB1 STX5 STXBP5 SUPT3H SYTL3 TAB2 TACC3 TBC1D15 TBC1D22A TBC1D23 TBC1D5 TBL1X TBL1XR1 TC2N TCERG1 TCF12 TCF20 TENT2 TEX14 TFDP2 TGFB1 TGFBR2 TGIF2 TIFA TLK1 TLN1 TMCC1 TMEM107 TMEM131 TMEM131L TMEM181 TMEM245 TNF TNFAIP8 TNIK TNKS TNPO3 TNRC6A TNRC6B TNRC6C TOM1 TP53BP1 TP53INP1 TPI1 TRAF3 TRAPPC9 TRIM22 TRPS1 TSG101 TSPO TTC7A TUBB2A TXNIP TXNRD1 TYW1 UBA6 UBAC2 UBAP1 UBAP2 UBE2E2 UBE2H UBE2R2 UBR5 UCP2 UFL1 USP20 USP24 USP25 USP36 USP42 USP47 USP9X UTY VAV3 VCP VPS13B VPS13D VPS37B WAS WASHC4 WDFY2 WDPCP WDR20 WDR37 WWOX WWP2 XPO4 XPR1 YAF2 YARS1 YES1 YIPF5 ZBTB20 ZDHHC17 ZDHHC20 ZDHHC7 ZEB1 ZFAND3 ZFAND6 ZFYVE28 ZHX2 ZMYM2 ZNF10 ZNF14 ZNF148 ZNF254 ZNF331 ZNF675 ZNF708 ZNRF2 ZSWIM6 ZZEF1
Column: jci-134-177492-s269.xlsx-CD8-CD8_2

Paper: PMC11405034 (part 2 of 4)
